Source: Rummagene, which extracts columns of genes from supplementary tables. Genes are given as human symbols even where the study used another organism, and not in the table's order.

Genes (5): F11, F3, F5, F7, F9
Column: 1752-153X-6-50.nxml--No
Caption: of ligands, which were not used in the model generation. Our test set has 1**6**  Data from PLS cross-validated analysis of test setF1F2F3F4F5F6F7F8F9F10F11F12F13F14F15F16

Genes (5): ATP5PF, F10, F12, F2, F8
Column: 1752-153X-6-50.nxml--No_1
Caption: of ligands, which were not used in the model generation. Our test set has 1**6**  Data from PLS cross-validated analysis of test setF1F2F3F4F5F6F7F8F9F10F11F12F13F14F15F16

Genes (10): ATP5PF, F10, F11, F12, F2, F3, F5, F7, F8, F9
Column: 1752-153X-6-50.nxml--Compounds
Caption: of ligands, which were not used in the model generation. Our test set has 1**6**  Data from PLS cross-validated analysis of test setF1F2F3F4F5F6F7F8F9F10F11F12F13F14F15F16

Paper: PMC3536690
